Source: Rummagene, which extracts columns of genes from supplementary tables. Genes are given as human symbols even where the study used another organism, and not in the table's order.

Genes (5): CD274 FTH1 SLC7A11 TBP TFRC
Column: antioxidants-14-01373.nxml-Table_1-Target

Genes (8): CD274 CD33 CD4 CD8A IL3RA IL7R NCAM1 PTPRC
Column: antioxidants-14-01373.nxml-Table_2-Target

Paper: PMC12649233
